Paper: PMC12270995
Gene lists read by software from the paper's tables and supplementary files (Rummagene). Names were converted to human gene symbols, whatever the organism studied; row order is not kept.

Column: CGA-65-0-s001.xlsx-Hereditary_haemorrhagic_telangi-Supplementary_Table_1_The_genes_of_Hereditary_haemorrhagic_telangiectasia_Version_3_6_in_the_PanelApp_of_Genomics_England
Genes (15): SMAD4 FOXF1 KRIT1 ACVRL1 ATR BMPR2 MRE11 EPHB4 TEK GDF2 PIK3CA ENG RASA1 ATM SOX18
